Gene lists read by software from the paper's tables and supplementary files (Rummagene). Names were converted to human gene symbols, whatever the organism studied; row order is not kept.

Genes (984): AAK1, ABCC9, ABI3, ACLY, ACTN4, ACTR3, ADAM8, ADCY7, ADGRE5, ADI1, AGTRAP, AHNAK, AHSA1, AK2, AKAP13, ALKBH7, ALOX5AP, AMD1, ANAPC5, ANKHD1, ANKRD12, ANKRD13D, ANKRD28, ANKRD36, ANKRD36B, ANKRD37, ANXA1, ANXA2, ANXA5, ANXA6, AOAH, APMAP, APOBEC3C, APOBEC3G, APOBEC3H, APOE, AQP3, ARAP2, ARF1, ARF6, ARHGAP18, ARHGAP9, ARHGEF3, ARL4A, ARL5B, ARL6IP6, ARNT, ARPC5L, ARRDC3, ASF1A, ASF1B, ASTN2, ATF2, ATF3, ATF7IP, ATG5, ATOX1, ATP10D, ATP1A1, ATP5F1B, ATP5MC3, ATP5PO, ATP6V0C, ATP8A1, ATP8B4, AZIN1, B3GNT2, B3GNT7, B4GALT1, BAG3, BATF, BCAS4, BCL11B, BCL2L11, BCLAF1, BDP1, BEX3, BHLHE40, BIRC2, BIRC3, BTAF1, BTG1, BUB3, BZW1, C12orf57, C12orf75, C16orf54, C6orf62, CACYBP, CALCOCO2, CALM1, CALM2, CALR, CAND1, CANX, CAPG, CAPN2, CAPZA1, CAPZA2, CARD16, CARD19, CASP3, CBLB, CBX3, CCDC85B, CCL3, CCL3L3, CCL4, CCL4L2, CCL5, CCM2, CCNA2, CCND2, CCNL2, CCR4, CCR6, CCR7, CCR8, CCT3, CCT4, CD109, CD160, CD24, CD244, CD4, CD44, CD46, CD48, CD5, CD63, CD69, CD7, CD83, CD8A, CD8B, CD9, CD96, CD99, CDC20, CDC42EP3, CDC42SE2, CDK1, CDK2AP2, CDK6, CDKN1A, CDKN2A, CDKN2C, CDV3, CENPF, CFL1, CHCHD10, CHD2, CHIC2, CHORDC1, CHP1, CHST11, CHST12, CHTOP, CHURC1, CKLF, CKS1B, CKS2, CLASP1, CLEC2B, CLIC3, CLK1, CMTM7, CNOT8, COMMD8, COPA, COPB1, CORO1B, COTL1, CPM, CPNE1, CREM, CRIP1, CRKL, CRTAM, CSDE1, CSF1, CSRNP1, CST7, CTR9, CTSB, CTSC, CTSD, CTSL, CTSW, CUTA, CXCL10, CXCL13, CXCR6, CYCS, CYFIP2, CYRIB, CYTH2, CYTH4, DBI, DCAF8, DDAH2, DDIT3, DDX18, DDX24, DDX39A, DDX3X, DDX5, DDX60, DEDD2, DHRS7, DHX15, DNAJA1, DNAJB1, DNAJB14, DNAJB4, DNAJB6, DNAJB9, DNAJC11, DNMT1, DNPH1, DNTTIP2, DOCK2, DOCK8, DOK2, DPH3, DR1, DUSP1, DUSP10, DUSP2, DUSP4, DUSP5, DUSP6, DUT, DYNLL1, DZIP3, EDARADD, EDEM1, EEF1A1, EEF1B2, EEF1D, EEF1G, EEF2, EFCAB14, EGR1, EGR2, EHD1, EIF3E, EIF3K, EIF4A1, EIF4A3, EIF4G2, EIF4H, EIF5, EIF5A, EIF6, ELAC2, ELOVL5, EMC8, ENO2, ENSA, EOMES, EPHX2, ERAP2, ERP44, ETNK1, EXOC2, EZR, F2R, FAAH2, FABP5, FAM133B, FAM13B, FAM3C, FASLG, FBLN5, FBLN7, FBXL5, FBXO34, FCER1G, FCMR, FCRL6, FEN1, FGD3, FGFR1OP2, FKBP4, FLII, FLNA, FMNL3, FOS, FOSB, FOSL2, FOXP3, FUT8, FXYD5, FYB1, G3BP2, GABARAPL1, GADD45B, GALNT2, GANAB, GAPDH, GEM, GGA2, GIMAP7, GK, GLA, GLIPR2, GLRX, GLUD1, GLUL, GMFG, GNAI3, GNG2, GNLY, GOLGA8A, GOLIM4, GPBP1, GPCPD1, GPI, GPR183, GPSM3, GPX1, GSTP1, GTF2B, GUK1, GYG1, GZMA, GZMB, GZMH, H2AX, H2AZ1, H3-3B, H3-5, HAUS3, HAVCR2, HCST, HDAC1, HELZ, HERPUD2, HIF1A, HLA-DMA, HLA-DPA1, HLA-DPB1, HLA-DQA1, HLA-DQB1, HLA-DRA, HLA-DRB1, HLA-DRB5, HMGB1, HMGB2, HMGCS1, HMGN2, HMGXB4, HNRNPC, HNRNPF, HNRNPH1, HNRNPK, HOPX, HSP90AA1, HSP90AB1, HSP90B1, HSPA1A, HSPA1B, HSPA4, HSPA5, HSPA6, HSPA8, HSPA9, HSPB1, HSPD1, HSPE1, HSPH1, HUWE1, ICAM2, ID2, IDH2, IDS, IER2, IFIT1, IFIT2, IFIT3, IFITM1, IFITM2, IFITM3, IFNG, IFRD1, IKZF2, IKZF3, IL18RAP, IL2, IL2RA, IL2RB, IL32, IL6R, IL7R, INSIG1, IQGAP1, ISCA1, ISCU, ISG20, IST1, ITGA1, ITGA4, ITGAE, ITGAL, ITGB1, ITGB2, ITGB7, ITM2C, ITPR3, ITPRIP, IVNS1ABP, JAKMIP1, JCHAIN, JMJD1C, JMJD6, JUN, JUNB, KBTBD2, KCTD5, KIAA1191, KIDINS220, KIF21A, KIR2DL4, KLF2, KLF3, KLF6, KLRB1, KLRC1, KLRC3, KLRD1, KLRK1, KMT2C, KPNA2, KRT81, KRT86, LAG3, LAIR2, LARS1, LASP1, LAT2, LCP1, LDHA, LDHB, LDLR, LDLRAD4, LEF1, LGALS1, LGALS3, LIMD2, LITAF, LMNA, LRRN3, LSM2, LSM4, LSP1, LST1, LTA, LTB, LUC7L, LY6E, LYST, MACF1, MAD2L2, MAF, MAFF, MAGEH1, MAL, MAP1LC3B, MAP1LC3B2, MAP2K3, MAP3K8, MAP4, MAP4K1, MAPK1, MAPK1IP1L, MAPRE1, MAPRE2, MAT2A, MATK, MATR3, MAZ, MBNL1, MBNL2, MBOAT1, MCL1, MCM3, MCM5, MCM7, MCTP2, MCUB, METTL21A, MGP, MIDEAS, MIF, MIS18BP1, MKI67, MLX, MRPL18, MRPL28, MRPS6, MSN, MT-ATP6, MT-CO1, MT-CO3, MT-CYB, MT-ND1, MT-ND2, MT-ND4, MT-ND4L, MT-ND5, MT1E, MT1G, MT1X, MT2A, MTERF4, MTHFD1, MTHFD2, MTIF3, MUCL1, MX2, MYADM, MYH9, MYO7A, N4BP2L2, NAA50, NAAA, NACA, NBPF8, NCF4, NCOR2, NDFIP1, NDFIP2, NDUFA13, NDUFC2, NEDD9, NELL2, NEU1, NFAT5, NFATC2, NFATC3, NFKBIA, NFKBIZ, NHERF1, NIN, NKG7, NLRC3, NLRC5, NME2, NONO, NOP53, NOSIP, NPAT, NPC2, NPIPB3, NPIPB5, NR3C1, NR4A1, NR4A2, NR4A3, NUDT14, NUP98, NUSAP1, NXF1, OASL, OAT, OCIAD2, ODC1, ODF2L, OGA, OGT, OPHN1, ORC4, OTUD5, P4HA1, P4HB, PABPC1, PAF1, PAG1, PAIP2, PAM, PARP8, PASK, PAXX, PCBP1, PCGF5, PCMT1, PCSK7, PDCD1, PDIA3, PDIA4, PDIA6, PDK3, PER1, PFDN5, PGAM1, PGK1, PHF6, PHLDA1, PHTF1, PIK3AP1, PIK3CD, PIK3CG, PIK3IP1, PIM1, PIM2, PIP4K2A, PITHD1, PJA2, PLAA, PLAAT3, PLEKHB2, PLP2, PLPP1, PLSCR1, PNP, POLR2A, POLR2J3, POLR2L, POU2F2, PPIB, PPID, PPP1CB, PPP1R10, PPP1R15A, PPP1R15B, PPP2CA, PPP3CC, PPT1, PRDM1, PRDX2, PRDX5, PRDX6, PRF1, PRKACB, PRKCH, PRNP, PSMB10, PSMD1, PSME3, PSTPIP1, PTGER2, PTGER4, PTGES3, PTMS, PTP4A1, PTPN22, PTPN4, PTPN6, PTPRC, PTPRCAP, PUM1, PVRIG, QRICH1, RAB1B, RAB27A, RAB3GAP1, RAB5IF, RAB8A, RAB8B, RABAC1, RABIF, RACK1, RALGAPA1, RALY, RAN, RANBP2, RAP1A, RAP1B, RASGEF1B, RASSF1, RASSF5, RBBP7, RBBP8, RBCK1, RBM19, RBM4, RBM6, RBPJ, RCAN3, REC8, REEP5, RESF1, RGCC, RGPD5, RGS1, RGS16, RGS2, RHOA, RHOB, RHOH, RIC3, RIC8A, RIN3, RIPOR2, RNASET2, RNF10, RNF114, RNF138, RNF19A, RNF7, RORA, RPL10, RPL10A, RPL11, RPL12, RPL13, RPL13A, RPL14, RPL15, RPL18, RPL18A, RPL19, RPL21, RPL22, RPL23, RPL23A, RPL26, RPL27, RPL27A, RPL29, RPL3, RPL30, RPL31, RPL32, RPL34, RPL35, RPL35A, RPL36, RPL36A, RPL37, RPL37A, RPL38, RPL39, RPL4, RPL5, RPL6, RPL7, RPL8, RPL9, RPLP0, RPLP2, RPN1, RPS10, RPS11, RPS12, RPS13, RPS14, RPS15, RPS15A, RPS16, RPS17, RPS18, RPS2, RPS20, RPS23, RPS25, RPS27, RPS27A, RPS27L, RPS28, RPS29, RPS3, RPS3A, RPS4X, RPS5, RPS6, RPS8, RPS9, RPSA, RRM2, RTKN2, RUNX3, S100A10, S100A8, S100PBP, SAMD3, SAMHD1, SAP18, SAR1A, SARAF, SAT1, SC5D, SCCPDH, SDCBP, SEC11C, SEC61A1, SEC62, SECISBP2, SELENOM, SELL, SEMA4D, SENP7, SEPTIN6, SEPTIN7, SEPTIN9, SERINC1, SERINC5, SERPINB9, SERPINH1, SERTAD1, SESN3, SET, SF3A3, SF3B1, SF3B3, SH3BGRL3, SH3YL1, SHISA9, SIK1, SKA2, SLA, SLA2, SLAMF6, SLAMF7, SLBP, SLC16A3, SLC1A5, SLC20A1, SLC25A5, SLC25A6, SLC2A3, SLC2A8, SLC38A2, SLC3A2, SLC5A3, SLC75A1, SLC7A5, SLFN11, SMARCA5, SMC1A, SMC4, SMG1, SMIM12, SMU1, SNAP47, SNX27, SOD1, SORL1, SOX4, SPCS3, SPEN, SPINT2, SPOCK2, SPRY1, SQSTM1, SRGAP3, SRRM2, SRRT, SRSF2, SRSF3, SRSF6, SRSF7, SS18, ST6GAL1, ST8SIA4, STARD3NL, STAT4, STING1, STIP1, STK17A, STK17B, STMN1, STOM, SUPT3H, SURF4, SVIP, SYNE1, SYPL1, TAGAP, TAGLN2, TAPBP, TARDBP, TBC1D4, TBCD, TCF7, TCIRG1, TCP1, TENT2, TENT5C, TFRC, THEM4, THEMIS, TIMP1, TIPARP, TK1, TLE5, TM9SF2, TMBIM6, TMED2, TMED5, TMEM106C, TMEM147, TMEM204, TMEM43, TMEM50B, TMIGD2, TNF, TNFAIP3, TNFAIP8, TNFRSF4, TNFRSF9, TNFSF14, TNFSF4, TNIK, TNIP3, TNRC6B, TOMM7, TOX, TPI1, TPM4, TPST2, TPT1, TPX2, TRAF5, TRAPPC1, TRAPPC3, TRIM22, TRPM7, TSEN54, TSPYL1, TUBA1A, TUBA1B, TUBA1C, TUBA4A, TUBB, TUBB2A, TUBB4B, TXNIP, TYMS, TYROBP, UBA1, UBA52, UBAP2L, UBB, UBC, UBE2A, UBE2C, UBE2D3, UBE2S, UBR1, UBR2, UBR4, UQCRHL, UQCRQ, USB1, USP11, USP24, USP9X, VAMP2, VAMP4, VAPA, VCAM1, VDAC1, VIM, VPS13B, VPS13C, VPS16, VPS26A, VPS37B, VPS52, WDR1, WDR83OS, WNK1, XCL1, XCL2, YPEL5, YTHDF3, YWHAQ, YWHAZ, ZBTB1, ZC3H11A, ZC3H12A, ZEB2, ZFAND2A, ZFP36, ZFP36L1, ZFP36L2, ZNF101, ZNF146, ZNF267, ZNF410, ZNF574, ZNF683
Column: mmc1.xls-supplement_table_1-differentially_expressed_genes_between_CD8_T_cells_and_no_CD8_T_cells
Caption: Multimedia component 1

Genes (20): APOBEC3G, ARHGAP9, CCL5, CD8A, CTSW, CXCL13, CXCR6, DOCK2, GZMA, HCST, HLA-DPB1, IL18RAP, ITGB7, MAFF, NKG7, PRF1, PTPRCAP, PVRIG, RASSF5, STAT4
Column: mmc1.xls-supplement_table_2-the_CD8_T_cells-Related_Molecular_Classification
Caption: Multimedia component 1

Genes (1276): AACS, AADAT, ABCB1, ABCD3, ABCG1, ABI3, ABI3BP, ABTB1, ACACA, ACAP1, ACP2, ACP5, ACP6, ACRBP, ACSL3, ACSL5, ACVRL1, ACY3, ADA, ADAM19, ADAM28, ADAM8, ADAMDEC1, ADAP1, ADAP2, ADCY6, ADNP, ADPGK, ADRB2, AGBL5, AGFG2, AGMAT, AHDC1, AHNAK2, AIF1, AIM2, AKNA, AKR1A1, ALDH1A1, ALDH2, ALDH7A1, ALDOA, ALOX5, ALOX5AP, ALS2, AMPD1, AMPD3, ANGPTL6, ANKRD22, ANKRD50, ANKRD55, ANKRD9, APBB1IP, APLN, APOBEC3C, APOBEC3F, APOBEC3G, APOC1, APOE, APOL1, ARHGAP25, ARHGAP27, ARHGAP30, ARHGAP32, ARHGAP4, ARHGAP9, ARHGDIB, ARHGEF1, ARHGEF12, ARHGEF17, ARHGEF3, ARHGEF37, ARID3B, ARMC10, ARPC2, ARRB2, ARSJ, ASAP2, ASGR1, ASGR2, ASPH, ASPHD2, ATAT1, ATL1, ATP2A3, ATP6V1B2, ATP7B, ATP9A, B2M, BAIAP2L1, BANK1, BATF, BATF2, BATF3, BBS1, BCAP29, BCAR1, BCKDHB, BCL11B, BFSP2, BIN1, BIRC3, BLK, BLVRA, BMPR1A, BNIP3, BST2, BTG2, BTK, BTLA, BTN2A2, BTN3A1, BTN3A2, BTN3A3, C12orf42, C1QA, C1QB, C1QC, C1S, C1orf116, C1orf162, C1orf54, C2, C2orf15, C2orf76, C3, CA11, CADM1, CADM4, CALHM2, CAMK4, CAPG, CARD11, CARD16, CASP1, CASP10, CASP5, CASZ1, CBLN3, CC2D2A, CCDC121, CCDC138, CCDC149, CCDC15, CCDC24, CCDC69, CCDC88B, CCL13, CCL19, CCL2, CCL22, CCL23, CCL25, CCL4, CCL5, CCL8, CCM2, CCR1, CCR2, CCR4, CCR6, CCR7, CD14, CD160, CD163, CD19, CD1B, CD1C, CD2, CD200R1, CD22, CD226, CD244, CD247, CD27, CD274, CD276, CD28, CD300A, CD33, CD37, CD38, CD3D, CD3E, CD3G, CD4, CD40, CD40LG, CD47, CD48, CD5, CD52, CD53, CD6, CD69, CD7, CD70, CD72, CD74, CD79B, CD80, CD83, CD84, CD86, CD8A, CD8B, CDC42SE2, CDH13, CDK14, CDKL3, CDR2L, CDS1, CELA1, CELF2, CELSR2, CEP70, CETP, CFAP96, CFB, CFP, CH25H, CHMP2B, CHST3, CISH, CLCN3, CLEC10A, CLEC12A, CLEC4A, CLEC4C, CLEC7A, CLIC5, CLNK, CMKLR1, CMTM4, CMTM8, CNIH3, CNR2, COBL, COL10A1, COL11A1, COL13A1, COQ7, CORO1A, COXFA4L3, CPNE5, CPVL, CR1, CR2, CRLF3, CRY1, CSDC2, CSF1R, CSF2RA, CSF2RB, CSF3R, CSK, CSPG4, CST3, CST7, CTBP2, CTDSPL, CTIF, CTLA4, CTSC, CTSH, CTSW, CTSZ, CTTNBP2NL, CXADR, CXCL10, CXCL11, CXCL16, CXCL9, CXCR3, CXCR5, CXCR6, CXorf38, CXorf65, CYBA, CYBB, CYFIP2, CYSLTR1, CYTH1, CYTIP, DAPP1, DCUN1D2, DDX60, DEF6, DENND1C, DENND2D, DENND3, DERL3, DGKA, DHRS9, DHX58, DIP2C, DNAJC5B, DNAL4, DNASE1, DNASE1L3, DNMT3B, DOCK10, DOCK11, DOCK2, DOCK5, DOCK6, DOCK8, DOK2, DOK3, DPEP2, DPY19L4, DPYD, DRAM1, DRC4, DSTN, DTHD1, DUS4L, DUSP2, DUSP5, DYNC1I1, DYNC1I2, DYNC1LI2, DYNC2LI1, EAF2, EDEM2, EDIL3, EFCAB7, EFHC1, EFHD2, EFNB3, EFR3B, EHD1, ELF4, ELMO1, EMILIN2, EMP3, ENG, ENO2, ENPP1, ENTPD3, EOMES, EPB41L5, EPCAM, EPHB4, EPPK1, EPSTI1, ERAP1, ERAP2, ERBB3, ERI2, ERLIN2, ERRFI1, ESM1, ESR2, ESYT3, ETS1, ETV4, ETV7, EVI2A, EVI2B, EVL, EXD2, EXOC3L4, EXPH5, EXTL2, F2RL1, FAM114A1, FAM117A, FAM161A, FAM168A, FAM168B, FAM185A, FAM20A, FARP1, FAS, FASLG, FBP1, FBXL2, FBXO17, FBXO6, FCAMR, FCER1G, FCER2, FCGR1A, FCGR2A, FCGR2B, FCHO1, FCHSD1, FCHSD2, FCN1, FCRL2, FCRL3, FCRL5, FERMT3, FGD2, FGD3, FGFRL1, FGL2, FGR, FHL2, FHOD3, FIBCD1, FKBP11, FKBP15, FLI1, FLT3, FLVCR2, FMNL1, FNBP1, FNBP1L, FNDC4, FOLR2, FPR1, FPR3, FUCA1, FUT7, FXYD2, FYN, GAB3, GALM, GAPT, GARNL3, GATAD1, GBE1, GBP1, GBP2, GBP4, GBP5, GBP6, GCH1, GFOD2, GGA2, GIMAP2, GIMAP4, GIMAP6, GIMAP7, GK5, GLCCI1, GLRB, GLRX, GMCL1, GMFG, GMIP, GNAI2, GNG2, GNG8, GNGT2, GNLY, GP1BA, GPA33, GPBAR1, GPC1, GPR132, GPR161, GPR18, GPR183, GPR3, GPR55, GPR65, GPR82, GPR84, GPRIN3, GPSM3, GPX1, GRAP, GRAP2, GRB10, GRB2, GRHL1, GRHL2, GRIN3A, GRK6, GRN, GRTP1, GSDMD, GSTK1, GSTO1, GTF2IRD1, GTSF1L, GYPC, GZMA, GZMB, GZMH, GZMK, GZMM, HAPLN3, HCLS1, HCST, HEMK2, HERPUD1, HHEX, HK3, HLA-B, HLA-C, HLA-DMA, HLA-DMB, HLA-DOA, HLA-DOB, HLA-DPA1, HLA-DPB1, HLA-DQA1, HLA-DQB1, HLA-DRA, HLA-E, HLA-F, HLA-G, HLCS, HMGCS1, HOMER2, HOOK3, HOXC13, HPSE, HSD11B1, HSD11B2, HSD17B11, HSD17B6, HTRA4, HVCN1, ICAM2, ICAM3, ICOS, ID1, IDO2, IFFO1, IFI16, IFI27L2, IFI35, IFI44, IFI44L, IFIH1, IFIT2, IFIT3, IFITM1, IFNG, IFT140, IFT172, IFT56, IFT70A, IFT81, IFT88, IGF1R, IGFLR1, IGSF3, IGSF6, IKBKE, IKZF3, IL10RA, IL12RB1, IL15, IL15RA, IL16, IL17D, IL17RA, IL18BP, IL18R1, IL18RAP, IL1R2, IL1RAP, IL21R, IL2RA, IL2RG, IL32, IL3RA, IL4R, IL5RA, IL6R, IL7, IL7R, IL9R, INPP5A, INPP5D, INSL3, INTU, IPCEF1, IQCC, IRF1, IRF2, IRF3, IRF4, IRF5, IRF7, IRF8, IRF9, ISCU, ISG20, ITGA10, ITGA4, ITGAD, ITGAX, ITGB2, ITGB5, ITGB7, ITK, ITM2A, JAK2, KBTBD8, KCNA3, KCNJ10, KCNN2, KCNS3, KCTD1, KCTD15, KCTD3, KDM5B, KEL, KHDRBS3, KIAA1549, KIAA1671, KIF21B, KIR2DL4, KIR3DL1, KLHDC10, KLHL6, KLHL7, KLRB1, KLRC3, KLRD1, KLRF1, KLRG1, KRT80, LACTB, LAG3, LAIR1, LAIR2, LAMP3, LAP3, LAPTM5, LAT, LAT2, LBH, LCK, LCNL1, LCP1, LCP2, LEPROTL1, LGALS2, LGALS9, LGMN, LGR4, LILRA5, LILRB1, LILRB3, LILRB4, LIMD2, LIME1, LIPA, LIPC, LMO7, LNX1, LNX2, LPCAT4, LPXN, LRIG3, LRP4, LRP6, LRRC1, LRRC25, LRRC49, LRRC8E, LSAMP, LSM10, LST1, LTA, LTB, LY86, LY9, LY96, LYL1, LYN, LYSMD2, LYZ, LZTFL1, MAFB, MAL, MAN2B1, MANF, MANSC1, MAP3K14, MAP4K1, MAP4K3, MAP4K5, MAP7, MAPK1, MAPKAPK3, MARCO, MARVELD2, MARVELD3, MATCAP2, MATK, MBOAT2, MCOLN2, MCTP1, MEGF10, MEI1, METTL9, MEX3D, MGAT1, MICAL1, MIF, MIXL1, MLKL, MMP25, MNAT1, MNDA, MORN2, MPDZ, MPEG1, MPP1, MPZL2, MR1, MS4A1, MS4A4A, MS4A6A, MS4A7, MTA1, MTA3, MTMR14, MVP, MX1, MX2, MXI1, MYD88, MYH6, MYO10, MYO1F, MYO1G, MYO6, MYO7A, N4BP2L1, NADK, NAGA, NAGK, NCEH1, NCF1, NCF4, NCKAP1, NCKAP1L, NCR3, NDFIP2, NECAP2, NEDD4L, NELL2, NFKB1, NFKB2, NFKBIA, NGEF, NKG7, NKX3-2, NLRC4, NLRC5, NLRP1, NLRP3, NMI, NOD2, NPL, NR1H3, NSUN7, NUB1, NUDT18, OAS1, OAS2, OASL, OCLN, OCRL, OGFR, OPHN1, OPTN, ORC4, OSTF1, OTOF, P2RX1, P2RY10, P2RY12, P2RY13, P2RY14, P2RY6, P2RY8, P4HA1, PADI4, PAG1, PALS1, PANK3, PAPLN, PARP10, PARP12, PARP14, PARP15, PARP3, PARP8, PARP9, PARVG, PASK, PATL2, PBX4, PDCD1, PDCD1LG2, PDCD6, PDE6G, PDGFA, PDLIM5, PECAM1, PERP, PEX1, PEX7, PGBD1, PGM2L1, PGM3, PGRMC2, PHF11, PHF20, PHLPP1, PHOSPHO2, PIAS3, PIK3AP1, PIK3CD, PIK3IP1, PIK3R2, PILRA, PIM2, PIP4K2A, PKHD1L1, PKP2, PLA1A, PLA2G4C, PLA2G7, PLAC8, PLCB2, PLCG2, PLCL2, PLEK, PLEKHA2, PLEKHG3, PLEKHO1, PLEKHO2, PLS1, PLXNB1, PLXNC1, PMEPA1, PNOC, POMT2, POU2F2, PPEF1, PPFIA4, PPFIBP1, PPIL6, PPL, PPM1K, PPM1M, PPME1, PPP1R13B, PPP1R13L, PPP1R16B, PPP1R3B, PPP2R2B, PPP3CC, PPP6R1, PRAM1, PRDM1, PRDM8, PREPL, PREX1, PRF1, PRKAB2, PRKCB, PRKCD, PRKCH, PRKD2, PRPF40B, PRR13, PSD3, PSD4, PSMB10, PSMB8, PSMB9, PSME1, PSTPIP1, PSTPIP2, PTAFR, PTCRA, PTGDR, PTGDS, PTGER4, PTK2, PTK2B, PTK7, PTPDC1, PTPN1, PTPN14, PTPN21, PTPN22, PTPN3, PTPN6, PTPN7, PTPRC, PTPRCAP, PTPRE, PVRIG, PXDN, PYCARD, PYHIN1, RAB22A, RAB23, RAB27A, RAB33A, RAB37, RAB8A, RAB8B, RAC2, RAI1, RALGAPB, RAMP3, RAP1GAP, RAPGEF1, RAPH1, RASAL2, RASAL3, RASGRP1, RASGRP2, RASSF2, RASSF4, RASSF5, RBCK1, RBFOX2, RBP5, RCN2, RCSD1, REC8, RELB, RENBP, RFTN1, RFX5, RGL4, RGS1, RGS10, RGS13, RGS18, RGS19, RHBDF1, RHBDF2, RHOF, RHOG, RIGI, RILP, RILPL2, RIPK3, RNASE6, RNF103, RNF11, RNF152, RNF166, RNF19B, RNF213, RPGRIP1L, RPS6KA4, RSAD2, RTP4, RTP5, RUNX3, RWDD4, RYK, S1PR4, SALL4, SAMD3, SAMSN1, SASH3, SBF2, SBNO2, SCAMP1, SCMH1, SCOC, SDF2L1, SEC11C, SEL1L3, SELE, SELL, SELP, SELPLG, SEMA4A, SEMA4D, SEMA4F, SERPINB1, SERPING1, SERTAD4, SESTD1, SETX, SH2B3, SH2D1A, SH2D2A, SH2D3C, SH3BP1, SH3BP4, SH3KBP1, SH3RF1, SH3TC1, SHISA5, SHROOM2, SHROOM3, SIAH1, SIGIRR, SIGLEC1, SIGLEC5, SIGLEC7, SIGLEC8, SIGLEC9, SIPA1, SIPA1L2, SIRPG, SIT1, SKAP1, SLA, SLA2, SLAMF1, SLAMF7, SLC12A2, SLC15A3, SLC16A10, SLC1A3, SLC24A3, SLC24A4, SLC25A27, SLC25A28, SLC25A36, SLC25A4, SLC27A2, SLC29A3, SLC2A11, SLC2A5, SLC2A6, SLC35A3, SLC35F5, SLC37A2, SLC37A3, SLC41A3, SLC44A3, SLC4A3, SLC6A1, SLC7A7, SLC8A1, SLC9A9, SLC9D1, SLCO2B1, SLCO5A1, SLFN11, SLFN5, SMAP2, SNX10, SNX11, SNX20, SOCS1, SOCS3, SOD2, SORT1, SOX4, SP100, SP110, SPA17, SPATA6, SPCS3, SPI1, SPIB, SPIC, SPIN1, SPNS3, SPOCK1, SPOCK2, SPRY4, SRGN, SS18L1, SSR4, ST3GAL5, ST6GALNAC4, ST8SIA4, STAMBPL1, STAP1, STAT1, STAT2, STAT4, STAT5A, STAT6, STK10, STK17B, STK3, STK38L, STK4, STX11, STX1A, STX3, STX4, SUCNR1, SUMF1, SUN1, SUSD3, SYDE2, SYK, SYT11, SYTL3, TACC2, TAF4, TAGAP, TANC1, TAP1, TAP2, TAPBP, TAPBPL, TBC1D10C, TBC1D24, TBXAS1, TCF7, TCFL5, TCIRG1, TCL1A, TCN2, TCTN1, TDRD7, TEAD3, TET1, TEX11, TFAP2A, TFAP2C, TGFB2, TGM2, THEMIS, THUMPD2, TIFAB, TIGIT, TIMD4, TINF2, TJP1, TLR1, TLR10, TLR3, TLR7, TLR8, TLR9, TM6SF1, TMC6, TMC7, TMC8, TMEM106A, TMEM119, TMEM140, TMEM156, TMEM163, TMEM168, TMEM17, TMEM176A, TMEM176B, TMEM209, TMEM51, TMEM67, TMEM87A, TMIGD2, TNF, TNFAIP3, TNFAIP8, TNFRSF13B, TNFRSF13C, TNFRSF14, TNFRSF17, TNFRSF18, TNFRSF1B, TNFRSF25, TNFRSF4, TNFRSF8, TNFRSF9, TNFSF10, TNFSF13B, TNFSF14, TNIP1, TOM1L1, TOX, TOX2, TRAF1, TRAF3IP3, TRAFD1, TRANK1, TRAT1, TREM2, TRIM21, TRIM24, TRIM38, TRIM45, TRIM69, TRNP1, TRPV2, TSHR, TSPAN32, TSPAN6, TSPAN9, TTC8, TUFT1, TULP3, TWF2, TXK, TXNDC11, TYK2, TYMP, TYRO3, TYROBP, UACA, UBASH3A, UBE2L6, UBN2, UCP2, UGGT2, UNC119B, UNC93B1, USP30, USP40, USP46, USP53, VAMP5, VANGL1, VASH1, VAV1, VCAM1, VCL, VEGFA, VGLL4, VILL, VLDLR, VNN2, VPREB3, VSIG4, WAS, WASL, WDFY1, WDFY4, WDR35, WDR47, WDR90, WDSUB1, WEE1, WIPF1, WNT10A, XAF1, XCL1, XIRP1, XRN1, XYLB, YIPF6, YWHAQ, ZAP70, ZBED2, ZBTB32, ZBTB41, ZBTB7C, ZBTB8A, ZC3HAV1L, ZCCHC14, ZCWPW2, ZDHHC1, ZFTA, ZHX3, ZKSCAN2, ZKSCAN3, ZMYND8, ZNF101, ZNF135, ZNF286A, ZNF347, ZNF415, ZNF432, ZNF471, ZNF514, ZNF519, ZNF627, ZNF667, ZNF671, ZNF683, ZNF704, ZNF80, ZNF831, ZNFX1, ZRANB1, ZSCAN21
Column: mmc1.xls-supplement_table_4-differentially_expressed_genes_between_diverse_TRCG-related_patterns
Caption: Multimedia component 1

Genes (442): ABCB1, ABI3BP, ACAP1, ADAM7, ADRB2, AIM2, AKNA, ALDH2, ALDH3B1, ALOX5, ALPK2, ANKRD22, APOBEC3F, APOBEC3G, APOL1, ARHGAP25, ARHGAP30, ARHGAP4, ARHGAP9, ARHGDIB, ARRB2, ASB16, ASGR1, ASPHD2, ATP6V1B2, B2M, BANK1, BATF, BCL11B, BIRC3, BMP2K, BST1, BTLA, BTN2A2, BTN3A1, BTN3A2, BTN3A3, C1QA, C1QB, C1S, C1orf53, C2, CA9, CAMK1G, CARD16, CASP1, CBX7, CCL13, CCL19, CCL23, CCL25, CCL5, CCND2, CCR2, CCR7, CD19, CD1B, CD2, CD200, CD226, CD247, CD27, CD274, CD37, CD38, CD3D, CD3G, CD40, CD48, CD52, CD53, CD6, CD69, CD7, CD79A, CD79B, CD83, CD8A, CDC42SE2, CDR2L, CDYL, CELF2, CKB, CLEC12A, CLEC1A, CLEC4A, CMKLR1, CNOT6L, COL6A6, COQ7, CORO1A, CRIP2, CSF2RA, CST7, CTLA4, CTSC, CTSH, CTSW, CXCL13, CXCL9, CXCR3, CXCR6, CYBB, CYP2S1, CYTH1, CYTIP, DCAF4, DDX56, DEF6, DENND4A, DENND5B, DEXI, DOCK10, DOCK11, DOCK2, DOCK6, DOK2, DOK3, DPCD, DPEP2, EFHD2, EGFL6, ELMO1, ELMO3, EML3, ENTPD2, EOMES, EPB41L3, ETS1, EVI2B, EXD2, FAM117A, FAM20A, FAM53B, FASLG, FBP1, FBXW9, FCHSD2, FCN1, FCN3, FCRL2, FCRL5, FERMT3, FES, FGD2, FGD3, FGL2, FGR, FHL3, FKBP11, FMO1, FNBP1, FSTL3, GAL3ST2, GBP1, GBP2, GBP4, GBP5, GIMAP4, GIMAP6, GIMAP7, GLIPR2, GLRX, GMFG, GNLY, GPR18, GPR68, GPSM3, GPX1, GTSF1, GZMA, GZMB, GZMH, GZMK, HCLS1, HCST, HEMK2, HES1, HOXD12, HSD11B1, ICOS, IDO1, IFFO1, IFI16, IFNG, IFT81, IGSF6, IL10RA, IL15, IL15RA, IL18BP, IL18R1, IL18RAP, IL1R2, IL21R, IL23A, IL2RA, IL2RG, IL32, IL7R, INPP5D, INSL3, IRAK3, IRF1, IRF5, IRF8, ITGB7, ITK, ITM2A, JAK2, KBTBD8, KCTD15, KDM5B, KIAA0513, KIR2DL4, KIR3DL1, KIR3DL3, KLF13, KLHL6, KLRB1, KLRC3, KLRD1, LAIR2, LAMP3, LAT2, LBH, LCNL1, LCP1, LCP2, LGALS2, LILRB1, LILRB4, LMLN, LNX2, LPIN2, LPXN, LRRC25, LRRC8A, LRRK1, LST1, LTA, LTB, LY9, LYL1, LYSMD2, MAL, MAN2A1, MAP4K1, MARVELD2, MATK, MEF2C, MEI1, MEOX1, MGAT3, MICA, MIS18BP1, MORN2, MOSPD3, MRPL27, MYH6, MYO7A, N4BP2L1, NCF1, NCF4, NCR3, NEK11, NFATC3, NFS1, NKG7, NLRC5, NLRP1, NLRP7, NUB1, OGT, OPTN, ORMDL1, P2RY8, P4HA1, PAG1, PARM1, PARVG, PATL2, PDCD1, PDE3B, PDE4DIP, PEX11A, PIK3CD, PIM1, PIM2, PITPNM2, PLA2G4C, PLCB2, PLCG2, PLCL2, PLEK, PLEKHO1, POMT2, POP5, PPDPF, PPM1M, PPP1R13L, PPP1R16B, PPP2R2B, PRDM1, PRDM8, PREX1, PRF1, PRKCB, PRKCH, PRKCZ, PSMB10, PSMB9, PSTPIP1, PTGDR, PTGDS, PTGER4, PTK2B, PTPN6, PTPN7, PTPRC, PTPRCAP, PTPRE, PVRIG, PYHIN1, RAB8B, RAC2, RALGAPB, RAMP3, RAPGEFL1, RASAL3, RASSF2, RASSF4, RASSF5, RBPJ, RCBTB2, RCSD1, REC8, RENBP, RFFL, RFTN1, RFX5, RGS18, RHOD, RUNX3, S1PR4, SAMD3, SAMSN1, SASH3, SCAMP5, SEL1L, SEL1L3, SELL, SEMA4D, SETD4, SH2D1A, SHB, SIPA1, SIRPA, SIX3, SKAP1, SLA, SLAMF1, SLAMF7, SLC15A3, SLC24A4, SLC25A47, SLC2A8, SLC38A12, SLC9A5, SLCO2B1, SLFN11, SNX10, SNX11, SNX21, SPA17, SPINT1, SPOCK2, SPR, SPRY4, SRGN, SSH2, ST3GAL5, ST8SIA4, STAMBPL1, STAT4, STAT5B, STX11, STX1A, SUCNR1, SUN3, SUSD3, SYK, SYT11, TAP1, TAPBPL, TBC1D10C, TBC1D2B, TCN2, TCTN1, TESC, TEX11, THEMIS, TLE4, TLR10, TLR8, TMEM163, TMEM176A, TMEM176B, TMEM71, TMEM9, TNF, TNFAIP3, TNFAIP8, TNFRSF14, TNFRSF1B, TNFRSF25, TNFRSF4, TNFSF13B, TNFSF14, TNIP1, TOX2, TRAF1, TRAF3IP3, TRAT1, TRIM69, TSPAN33, TTLL1, UBTD1, VAMP1, VCAM1, WAS, WDFY1, WIPF1, XRN1, ZAP70, ZBED2, ZBTB7C, ZDHHC18, ZNF683, ZNF77, ZNF784, ZNF831
Column: mmc1.xls-supplement_table_5-The_univariate_Cox_analysis_selected_460_TRCG_phenotype-related_genes
Caption: Multimedia component 1

Paper: PMC10559128
